Paper: PMC8994365
Source: Rummagene, which extracts columns of genes from supplementary tables. Genes are given as human symbols even where the study used another organism, and not in the table's order.

Column: 12953_2022_188_MOESM5_ESM.xlsx-EESCC-Supplementary_Table_6_List_of_kinases_and_substrates_in_EESCC_and_EDAC
Caption: of those kinase, we performed kinases-substates relationship analysis on the basis of kinases-substrates database [1**4**]  Additional file 5: Supplementary Table 6. List of kinases and substrates in EESCC and EDAC
Genes (218): DUT EPHA7 STK4 CHD4 VRK2 TSR1 CCNH DIAPH3 CDK20 NUMA1 YWHAG EPHB1 LIG3 CALD1 SFN BLK OGFR LBR MYLK PARP1 NUP153 NIFK PTK2B EIF2A GTF2I FLOT2 CDK7 GMPS FGFR2 KIF2C AHNAK ILF3 PTEN PBK KIF22 NDEL1 NR3C1 BCL2 TK1 NUP214 PSEN1 TP63 CCDC50 CTTN EEF1D MAP3K20 CENPF CSNK2A1 RAF1 MLKL FGFR4 MRTFA DHX38 H1-1 TMPO MAK FLT4 ADD2 LIG1 CSNK1G2 NUP98 GSTP1 H3-3A ERCC6L PCNA MAPK10 PDK1 RGPD5 TP73 ECT2 MCM7 APP PITPNM1 FGR VRK1 MCM4 ANXA1 MAP3K6 NUCLEOLIN PTPN1 FOXO3 NDE1 NOSIP DNM1 MDC1 NCOA1 TPX2 EIF4A3 ARHGEF2 RPA2 MAP2 FYN DUSP16 BACC1 PALLD RPS6KB1 YAP1 LRCH3 BOD1L1 YWHAB BCL2L1 CILK1 KDM2A PIK3C2A PTK7 CEP55 DNMT1 CASP8 KIF11 PRDX6 MAPK9 PRP4K SNCA SQSTM1 DYNC1LI1 RUNX3 NCAPG MCL1 DPYSL3 PTPN7 NSFL1C MCM2 PML CDK2 TSC1 TERF2 NUDC AXL STAT3 NUP50 CDK9 STIM1 PDGFRB MCTS1 WEE1 MAP3K7 RFC1 CDC27 EIF2AK2 PTPN2 FGFR3 ATM TOP2A NFATC1 MTA1 CSNK1G3 CAD RGPD8 SRSF9 CNOT12 RUNX1 PLD2 CTBP1 RANGAP1 EIF3F RPTOR CELF1 FOXM1 HNRNPH1 CDK5 MACF1 SRRM1 ORC2 ERBB4 BMPR2 RGS19 LCK FGFR1 WDR77 APLP2 TP53 DDR1 NOLC1 EGFR EEF2K CHEK1 MAPK8 NCAPH NEDD1 H3C1 IMPDH2 BRAF CDK4 UBE2A INSRR EPHB4 TOR1AIP1 EPHA5 PLCG1 MKI67 CIC LATS1 LMTK2 CDK13 EZR RXRA EPHA3 SRSF11 TOP1 DNM1L CDK1 BAZ2A RB1 FLOT1 PAICS XRCC1 EPHB3 RGPD6 HMGA1 CDC5L EYA3 JUP PRPF31 MATK FEN1 NCF1 FLNA C1orf198

Column: 12953_2022_188_MOESM5_ESM.xlsx-EESCC-Unnamed_1
Genes (194): PHOX2A ADD1 RIN1 MAP2K7 ELF3 APPL1 GNA13 DBI H1-4 ARHGAP35 DEPTOR PRKACB STK38L PDHA1 CFL1 SMAD2 GSK3B EP300 EIF6 ITPR3 PIN1 CA9 NCOR1 PXN RAP1A LRP1 TNIK EIF2S3 CD226 NDRG1 SGK2 MAP3K2 CTNNB1 MAPKAPK3 MAPK12 PDE4D PKN2 DUOX1 CCND1 PPP1R1B CYTH2 ELAVL1 MAP2K2 L1CAM CTNND1 ARPC1B CDC42BPB RET PRKACA MAP4K5 SPTBN1 CYBA ABCB1 TXN SLC12A2 PA2G4 MAP4K4 CCT2 PGAM1 PTPN11 MARK1 CORO1B H1-2 GRK4 TPD52 CTPS1 CDC42BPA TRPM4 ACO1 EIF2S1 CASP9 ADAP1 PSMC5 CYP3A4 PRKAA2 ANXA2 PPP1R12C STK25 PRKCD SNAP23 ITGB4 CAMK2G PAK2 RPS6KA2 CDK16 HSPB6 NDRG2 SNAPIN SRSF1 PHKG2 PFKFB3 ALOX5 ITPKA CDC42BPG ARHGDIB PDE3A HLA-A PDE5A MAP2K3 ANKRD28 MAP2K4 DYNLRB1 FADD STK24 KRT18 MYL9 SRC CUL5 EWSR1 ITGB3 RPS3 MAPK14 CAMK1 CAMK1D ARFGEF1 TGM2 DPYSL2 ANXA5 NMNAT1 UHRF1 SLC4A4 MINK1 CARHSP1 PTK2 TAOK3 PFKFB2 PGM1 SH3GL2 MAST3 CASK PLCB1 DAP3 ITGB2 IKBKB NPR1 CSK PCBP1 GATA4 EIF4G3 PDCD10 SPHK2 ABCA1 HNRNPD SORL1 LASP1 CDKN1B TSC2 GRK2 ERBB2 SPEN GLO1 NDUFS4 NFKB1 H2BC3 RPL13A INSR RALB AKAP13 IQGAP1 PTPN6 EIF4G1 KRT20 GFAP PRKD2 RHOA PRKAR2B CD44 TPPP PDPK1 SHC1 DAPK2 CLDN4 GMFB CNN3 CRHR1 MAP4 RAP1B MUC1 THOC5 ATP2B4 GFPT1 PFN1 MYH9 PKN1 CAPN2 STK38 PPP1R9A PTBP1 TAOK1 YWHAZ VIM CLDN3 MAP2K6 PI4KB
